Paper: PMC10118394
Source: Rummagene, which extracts columns of genes from supplementary tables. Genes are given as human symbols even where the study used another organism, and not in the table's order.

Column: skad079_suppl_supplementary_file.docx-0-Gene
Caption: location, identification in SNPdb, variant effect, and reference and alternate alleles is shown in **Supplementary Table S1**  Click here for additional data file
Genes (41): ADIPOQ, AMPD3, ARID5B, ATF3, C4A, CA9, CCN1, CCN2, CPEB4, DGUOK, DMD, DUSP1, EGR2, EGR3, ELOVL6, EWSR1, FASN, FHOD3, FOSB, GADD45A, GADD45G, GPAT3, HBEGF, MLLT11, MYC, MYF6, MYLK4, PFKFB3, PLIN1, PPP1R15A, PVR, RNPC3, SCD, SIRT3, SLC25A45, THRSP, TNNI1, TP53BP2, TRAFD1, TRARG1, TRIM55
